Paper: PMC7691442 (part 1 of 2)
Gene lists read by software from the paper's tables and supplementary files (Rummagene). Names were converted to human gene symbols, whatever the organism studied; row order is not kept.

Column: mmc2.xlsx-gene_list_2-Gene_symbol
Caption: suggesting their relative selectivity for IC activation (e.g., SPP1, MMP10, and TNFSF15; Figure 1B; **Table S1**)  Table S1. Differentially Expressed Genes in LPS- and IC-Stimulated Primary Human Monocytes, Related to Figure 1
Genes (2180): A2M, A4GALT, AANAT, AARS2, AASS, ABCA1, ABCA6, ABCA7, ABCC1, ABCC10, ABCC2, ABCC5, ABCD4, ABCE1, ABCG1, ABHD13, ABHD17B, ABHD2, ABHD3, ABI1, ABL2, ABLIM3, ABR, ABTB3, ACAA1, ACAP2, ACHE, ACIN1, ACO1, ACOD1, ACOT7, ACP2, ACRBP, ACSBG1, ACSS2, ACTMAP, ACVR1B, ACVRL1, ADAM28, ADAM9, ADAMDEC1, ADAMTS14, ADAMTS4, ADAMTS5, ADAMTS6, ADAMTSL4, ADGRA2, ADGRD1, ADGRE1, ADGRG3, ADHFE1, ADISSP, ADM, ADNP2, ADORA2B, ADPGK, ADRB1, AEN, AFF1, AGAP3, AGK, AGO2, AGO4, AGPAT4, AGRN, AGTPBP1, AGTRAP, AHRR, AIFM2, AIFM3, AKAP12, AKAP19, AKR1B1, ALCAM, ALDH3B1, ALOX15B, ALOX5AP, ALPK1, ALX3, AMDHD2, AMIGO2, AMN1, AMPD3, AMPH, AMT, ANKDD1A, ANKLE1, ANKLE2, ANKRA2, ANKRD1, ANKRD10, ANKRD22, ANKRD33B, ANKRD36, ANKRD6, ANKS1B, ANKS6, ANKZF1, ANXA4, ANXA7, ANXA8L1, AOAH, AOX1, AP1G2, AP1M2, APBA1, APBA2, APCDD1, APH1B, APIP, APLF, APOL3, APP, APPL2, AQP9, ARAP1, AREG, ARFRP1, ARHGAP12, ARHGAP17, ARHGAP18, ARHGAP22, ARHGAP45, ARHGAP6, ARHGEF1, ARHGEF10L, ARHGEF11, ARHGEF2, ARHGEF39, ARID5A, ARL15, ARL2BP, ARMC2, ARMC3, ARMC5, ARNT2, ARRB1, ARSA, ARSB, ARSD, ASAH1, ASB2, ATF3, ATF7IP2, ATG16L2, ATG9A, ATN1, ATOX1, ATP10A, ATP11A, ATP1A1, ATP2B1, ATP2B4, ATP5MC1, ATP6AP1, ATP6V1A, ATP6V1B2, ATP6V1H, ATP8B2, ATP8B4, ATXN2L, ATXN7L1, ATXN7L2, AVIL, AVPR1A, B3GALT4, B3GAT3, B3GNT5, B3GNT9, B4GALT1, BAALC, BABAM2, BACC1, BAZ2A, BBLN, BBS2, BCAS1, BCKDK, BCL11A, BCL2, BCL2L2, BCL9L, BCLAF1, BCLAF3, BCR, BEND2, BEST1, BET1, BEX3, BHLHE22, BHLHE40, BHLHE41, BICRAL, BIN1, BIRC2, BLVRA, BMAL2, BMP2K, BMP8A, BOC, BPGM, BPHL, BRCA2, BRMS1L, BRSK1, BTG2, BTN2A1, BTN2A2, BYSL, C10orf105, C10orf95, C11orf96, C16orf86, C17orf107, C17orf58, C19orf33, C1GALT1, C1QL2, C1QTNF1, C1RL, C1S, C1orf122, C1orf167, C1orf226, C1orf54, C1orf56, C2, C20orf96, C22orf42, C2orf68, C3orf80, C4orf33, C5AR2, C5orf58, C6orf136, C7orf25, C8orf44-SGK3, C9orf72, CA13, CA2, CABIN1, CABP5, CACNA1E, CACNA2D4, CACNB3, CACUL1, CALCOCO1, CALML4, CAMK1, CAPG, CAPN1, CAPN7, CARD14, CARD9, CASP4, CASP5, CASS4, CAST, CATSPER1, CAVIN2, CAVIN4, CBFA2T2, CBLN3, CBR4, CBX4, CC2D1B, CCDC120, CCDC126, CCDC14, CCDC170, CCDC191, CCDC68, CCDC69, CCDC86, CCDC93, CCDC9B, CCHCR1, CCL1, CCL18, CCL19, CCL2, CCL20, CCL22, CCL23, CCL24, CCL7, CCM2L, CCN1, CCNA1, CCND1, CCNG2, CCNL1, CCNT2, CCPG1, CCR1, CCR2, CCR5, CCRL2, CCSAP, CD163, CD163L1, CD226, CD300LB, CD38, CD46, CD47, CD48, CD63, CD68, CD84, CD86, CD9, CDC42SE1, CDC7, CDCP1, CDH23, CDK14, CDK18, CDS2, CEACAM19, CEACAM4, CELF1, CEMIP2, CEMP1, CEP135, CEP162, CEP170B, CEP19, CEP83, CEP85L, CEPT1, CERS4, CERT1, CES4A, CFAP36, CFAP46, CFAP70, CFB, CFLAR, CFP, CGGBP1, CGNL1, CH25H, CHAF1A, CHCHD7, CHD2, CHFR, CHI3L2, CHKA, CHKB, CIC, CIMAP1B, CIMIP2B, CITED2, CKS2, CLCN5, CLCN6, CLDN12, CLEC17A, CLEC1B, CLEC2D, CLEC4A, CLEC4D, CLEC4E, CLEC5A, CLEC6A, CLGN, CLIC4, CLMB, CLN6, CLPX, CLU, CMPK2, CMTM2, CMTM5, CNNM3, CNOT12, CNP, CNRIP1, CNTF, COA1, COCH, COL1A2, COL5A3, COL6A3, COLEC12, COLGALT1, COMMD2, COMMD4, COQ8B, CORO1B, CORO2B, CORO7, CORO7-PAM16, COTL1, CPAMD8, CPED1, CPNE2, CPNE8, CPOX, CPT1B, CPVL, CR1, CRABP1, CRACDL, CRADD, CRAMP1, CRB2, CREB3L4, CREBL2, CREBRF, CRIM1, CRIP1, CRIP2, CRTAM, CRTAP, CRTC1, CRTC2, CRTC3, CSAD, CSF1, CSF1R, CSF2, CSF2RA, CSF2RB, CSF3R, CSTA, CSTB, CTDSPL, CTHRC1, CTIF, CTNS, CTSB, CTSD, CTSH, CTSL, CTSO, CTSS, CTTN, CUL4B, CUL9, CXCL2, CXCL3, CXCL5, CYB561A3, CYB5A, CYB5R3, CYBA, CYBC1, CYFIP1, CYP27B1, CYP2S1, CYP3A5, CYP3A7, CYP3A7-CYP3A51P, CYSTM1, CYTH1, CYTH4, CYYR1, DAB2, DAG1, DAGLA, DAPK1, DBF4B, DBI, DBNDD2, DCAF4L1, DCAF5, DCAF8, DCSTAMP, DCTN1, DCTPP1, DCUN1D3, DDB2, DDX10, DEF8, DENND10, DENND1A, DENND2B, DENND2D, DENND3, DENND4B, DENND6A, DGAT2, DGKI, DHRS12, DHRS13, DHRS3, DHRS9, DHX58, DICER1, DIP2A, DISC1, DIXDC1, DLEU7, DLGAP4, DLL4, DMAP1, DMTF1, DMTN, DMXL2, DNAAF1, DNAH1, DNAI3, DNAJB13, DNAJB6, DNAJC25-GNG10, DNAJC5B, DNAJC7, DNASE2, DNM1L, DNPH1, DOCK10, DOCK6, DOK2, DPP4, DPYSL2, DPYSL3, DRAM1, DRAM2, DRAXIN, DSC2, DSG2, DTNB, DTNBP1, DTX2, DUSP10, DUSP2, DUSP22, DUSP23, DVL3, DYRK1A, DYRK3, DYSF, EAF2, EARS2, EBF4, EBI3, EBLN2, EBNA1BP2, ECE2, ECHS1, ECT2, EDN1, EEF1AKMT3, EEF1E1, EEF2K, EEPD1, EFCAB13, EGF, EGLN1, EGR2, EGR3, EGR4, EHBP1L1, EHD4, EHF, ELL, ELMO1, ELMO2, ELMOD3, ELOVL6, ELOVL7, EME2, EML3, ENAH, ENKUR, ENO4, ENPP2, ENTPD2, ENTPD4, ENTPD6, EOGT, EPC1, EPC2, EPG5, EPHA2, EPHX3, EPM2AIP1, EPS8, ERCC8, ERFE, ERLIN2, ERMARD, ERN1, ERO1A, ESAM, ESPL1, ETS1, EXOSC5, EZH1, EZH2, F11R, F13A1, F3, FAABTP, FAH, FAM110B, FAM124A, FAM13A, FAM149B1, FAM151B, FAM20A, FAM216B, FAM219A, FAM219B, FAM50B, FAM53C, FAM76B, FAM81B, FANCA, FAR2, FARSB, FBLN7, FBP1, FBRSL1, FBXL20, FBXL4, FBXL5, FBXL8, FBXO10, FBXO2, FBXO31, FBXO40, FBXO44, FBXO6, FBXO9, FBXW5, FBXW9, FCAMR, FCER1G, FCGR1A, FCGR2A, FCHO2, FCHSD2, FCMR, FCRLA, FDX2, FEZ1, FFAR2, FGF13, FGF2, FGFRL1, FGGY, FGL2, FGR, FHDC1, FHIP1B, FHIP2A, FHIP2B, FHL1, FIG4, FIGNL1, FILIP1L, FJX1, FKBP15, FLCN, FLNB, FLOT2, FLRT2, FLT1, FMN1, FMO4, FMO5, FNDC3A, FNDC4, FNIP2, FOS, FOSL1, FOSL2, FOXF1, FOXO4, FPGS, FSCN2, FTL, FUOM, FUT4, FYB1, FZD1, FZD3, FZD5, FZD6, G3BP1, GAA, GAB2, GAB3, GABBR1, GABRR2, GADD45A, GALC, GALNS, GALNT10, GALNT12, GALNT2, GALNT4, GASK1B, GATAD1, GBA1, GCA, GCC2, GCGR, GCKR, GCNT4, GEM, GFI1B, GGH, GGN, GGT5, GGTA1, GIPC3, GJA3, GJA4, GJB2, GK, GK5, GLA, GLB1, GLI1, GLMP, GLRX, GLT1D1, GLUL, GLYATL2, GM2A, GMIP, GMPR2, GNAQ, GNG10, GNG11, GNG4, GNL1, GNPAT, GNPTAB, GNS, GOLGA1, GORAB, GOT1, GP1BB, GP9, GPAT4, GPATCH4, GPBAR1, GPC1, GPC5, GPCPD1, GPD2, GPIHBP1, GPNMB, GPR137, GPR162, GPR35, GPR68, GPR84, GPR85, GPRC5C, GPRIN3, GPS2, GPX3, GRAMD1A, GRAMD2B, GRAMD4, GRAP2, GREM1, GRINA, GRIP1, GRN, GRWD1, GSAP, GSDME, GSE1, GSTA4, GSTM5, GSTO1, GSTO2, GTPBP2, GUCY1A1, GUCY1B1, GYG1, GYPC, GYS1, GYS2, H1-10, H2AC8, H2BC11, H2BC12, H2BC17, H2BC21, H3C10, H4C16, HACE1, HAMP, HAPLN3, HAUS4, HBQ1, HCAR3, HCST, HDAC4, HDAC6, HDAC7, HDHD5, HEATR1, HEBP1, HEBP2, HECW2, HERC2, HERC4, HERPUD2, HEXA, HEXB, HEXIM1, HEY1, HGD, HGSNAT, HHAT, HHLA2, HIBADH, HIC1, HINT3, HIP1, HIVEP3, HK2, HLA-A, HLA-DQA1, HLA-F, HMBOX1, HMGA1, HMGB2, HMGXB3, HMSD, HNRNPDL, HOMER1, HOMER2, HOOK2, HP1BP3, HPCAL1, HPN, HPS1, HPS4, HRH2, HS1BP3, HS3ST1, HS6ST1, HSD17B1, HSD17B14, HSD17B4, HSDL1, HSF4, HSPA4L, HSPA6, HSPBAP1, HYCC1, ICA1, ICAM1, ICAM5, ID1, ID3, IDH3G, IDO1, IDO2, IFI16, IFIH1, IFITM10, IFITM3, IFNAR1, IFNGR1, IFNLR1, IFT56, IGF1R, IGF2R, IGFBP7, IGFLR1, IGFN1, IGSF3, IGSF6, IGSF9, IKBKB, IKBKE, IKZF1, IL10, IL10RA, IL12B, IL13RA1, IL17C, IL17RA, IL18, IL19, IL20RB, IL21R, IL24, IL27RA, IL2RA, IL31RA, IL33, IL36A, IL36R, IL36RN, IL4I1, IL4R, IL6, IL7R, IMPDH1, INAFM2, INF2, INHBA, INPP5E, INPPL1, INSIG1, INSIG2, INSL3, INSRR, INTS10, INTS3, IPO5, IQGAP2, IRAK3, IRAK4, IRF2, IRF2BPL, IRF9, IRS2, ISCU, ITGA2, ITGA2B, ITGA5, ITGAM, ITGB3, ITGB5, ITIH1, ITPR2, ITPRID1, JAK3, JARID2, JCAD, JMJD7, JMJD7-PLA2G4B, JUN, KANSL1, KAT5, KAT8, KBTBD2, KBTBD4, KBTBD6, KBTBD8, KCNE1, KCNJ15, KCNK13, KCTD3, KDM1A, KDM2B, KDM4B, KDM7A, KDSR, KIAA0040, KIAA0319L, KIAA1958, KIF21B, KIFC3, KL, KLF2, KLF3, KLF4, KLF6, KLF7, KLF9, KLHDC8B, KLHL12, KMT5C, KPTN, KRABD3, KRCC1, KRT18, KRT23, KSR1, L1CAM, LACC1, LAD1, LAIR1, LAIR2, LAMA2, LAMA3, LAMC1, LAMP2, LAPTM5, LASP1NB, LAT, LBX2, LCOR, LCP1, LDLRAD3, LDLRAD4, LEP, LEPROT, LFNG, LGALS8, LHFPL2, LHFPL6, LILRA6, LILRB1, LILRB3, LILRB4, LILRB5, LIMK2, LIPA, LIPC, LITAF, LMBR1L, LMNA, LMNB1, LMO4, LMOD3, LNPK, LNX1, LOC102723996, LOC102725035, LOC400499, LOXHD1, LOXL3, LPAR3, LPCAT1, LPCAT3, LPL, LRCH1, LRCH3, LRCH4, LRIG1, LRMDA, LRP10, LRP11, LRP12, LRRC32, LRRC37B, LRRC63, LRRC8C, LRRCC1, LRSAM1, LSS, LTBP1, LY6G5C, LY6G6F, LYG1, LYRM1, LZTR1, MAB21L3, MAD2L2, MADD, MAGED2, MAGI3, MAN1B1, MANBA, MANEAL, MAOA, MAP1LC3A, MAP2K1, MAP3K10, MAP3K12, MAP3K3, MAP3K6, MAP4K2, MAPK11, MAPK14, MAPK8IP2, MAPKAPK2, MAPKBP1, MARCKS, MARCO, MARK2, MASP2, MAST4, MATCAP1, MATK, MBD6, MBOAT7, MCEMP1, MCM3AP, MCM8, MCOLN1, MCOLN2, MCRS1, MCTP1, MDGA1, ME1, MED12, MED15, MED24, MEFV, MEGF6, MEGF8, MEI1, MEIS1, MERTK, MET, METTL1, METTL25B, METTL4, METTL9, MFAP3L, MFAP5, MFNG, MFSD12, MGAM, MGAT1, MGAT4A, MGST1, MIA2, MIA3, MICAL1, MICU1, MILR1, MITD1, MKNK1, MLC1, MLKL, MLLT1, MLLT6, MLXIP, MMD, MME, MMP10, MMP12, MMP14, MMP17, MMP2, MMP25, MOK, MORN2, MPIG6B, MPP1, MPP3, MPRIP, MPV17, MRC2, MRM1, MROH1, MRPL3, MRPL46, MRPL9, MRPS6, MRTO4, MS4A6A, MSANTD3, MSANTD3-TMEFF1, MSL1, MSL3, MSMO1, MSR1, MSS51, MST1, MT-ND1, MT-ND2, MT-ND3, MT1F, MT1G, MT1H, MT1M, MT1X, MTF1, MTHFR, MTMR11, MTMR4, MTMR7, MTR, MTSS2, MTX1, MUC1, MUCL1, MVP, MX2, MYEOV, MYH10, MYH11, MYLIP, MYO10, MYO18A, MYO1E, MYO1F, MYO1G, MYO5A, MYOF, MYOM2, MYPOP, N4BP1, N4BP2L1, N4BP2L2, NAB2, NABP1, NACAD, NADK, NADK2, NAGK, NAGLU, NAGPA, NAIP, NAMPT, NAPB, NAPG, NARS1, NAV2, NBEAL2, NBPF15, NBPF19, NBPF8, NCAM1, NCF1, NCF4, NCK1, NCOA4, NCR1, NCSTN, NDFIP2, NDP, NDST2, NDUFAF2, NDUFAF5, NDUFS2, NECTIN2, NECTIN4, NEDD4, NEDD9, NEK3, NEK8, NFAM1, NFE2L3, NFKBID, NHERF1, NHLH1, NHLRC3, NHP2, NHS, NICN1, NIFK, NIPSNAP3B, NKX3-1, NLE1, NLRC4, NMB, NME1, NME9, NMI, NMNAT2, NMRK1, NNMT, NOAZFP, NOD1, NOL3, NOP16, NOXRED1, NPC2, NPEPL1, NPFF, NPFFR1, NPIPB5, NPL, NPPA, NPTN, NR1H3, NR2C1, NR4A1, NR4A2, NR6A1, NRARP, NRDC, NRG1, NRG2, NRGN, NRROS, NSMCE4A, NT5C2, NT5DC2, NT5E, NT5M, NTRK1, NUCB1, NUDT13, NUDT14, NUDT19, NUDT6, NUDT9, NUFIP1, NUMA1, NUP188, NUP35, NUP42, NUP62, NXF1, NXPE3, NXPH3, OCRL, OCSTAMP, OLFML2B, OLIG1, OLIG2, OPLAH, OPTN, ORC2, OS9, OSBPL1A, OSBPL3, OSCAR, OSER1, OTULINL, OXSM, P2RY12, PACS2, PAFAH1B3, PAG1, PANO1, PAPLN, PAPSS1, PAQR3, PAQR5, PARD3, PARP10, PARP12, PARP6, PATL1, PBX1, PBX4, PCDHGA1, PCDHGA10, PCDHGA11, PCDHGA12, PCDHGA2, PCDHGA3, PCDHGA4, PCDHGA5, PCDHGA6, PCDHGA7, PCDHGA8, PCDHGA9, PCDHGB1, PCDHGB2, PCDHGB3, PCDHGB4, PCDHGB5, PCDHGB6, PCDHGB7, PCDHGC3, PCDHGC4, PCDHGC5, PCIF1, PCMTD2, PCYT1B, PDCD1LG2, PDCD6IP, PDE1B, PDE4DIP, PDE7A, PDGFRL, PDHX, PDLIM1, PDPN, PDSS1, PDZD7, PECAM1, PEPD, PERP, PEX2, PF4, PFN2, PGAM5, PGAP2, PGBD2, PGCKA1, PGD, PGS1, PHACTR1, PHACTR4, PHAF1, PHETA1, PHF21A, PHF7, PHLDA1, PHLDA2, PHLDB1, PHLDB3, PHYKPL, PI4KA, PI4KB, PIAS3, PIEZO1, PIF1, PIGG, PIGO, PIGX, PIH1D1, PIK3AP1, PIK3CD, PIK3R1, PIK3R3, PILRA, PILRB, PINLYP, PITPNC1, PITPNM2, PIWIL4, PKD1L1, PLA2G4B, PLA2G4C, PLA2G7, PLAAT1, PLAC8, PLBD2, PLCB1, PLCB4, PLCL1, PLCL2, PLCXD1, PLD1, PLD3, PLEK2, PLEKHB2, PLEKHF2, PLEKHG2, PLEKHG3, PLEKHM1, PLEKHM2, PLEKHM3, PLEKHO1, PLS3, PLSCR1, PLXNA2, PLXNC1, PLXND1, PM20D2, PMM2, PNISR, PNKD, PNRC1, POC1B, POC1B-GALNT4, POGZ, POLA2, POLD2, POLI, POLR1E, POLR2A, POLR3D, POLR3G, POMGNT1, POP5, POPDC2, POU2F2, PPA1, PPARG, PPBP, PPIL6, PPM1H, PPP1R14A, PPP1R17, PPP2R5B, PPP3CC, PPT1, PRADC1, PRCP, PRDM1, PREX1, PRKAA1, PRKAR2B, PRKCH, PRLR, PRMT2, PRPF39, PRPSAP1, PRR5, PRR5-ARHGAP8, PRR7, PRRG2, PRRT2, PRSS36, PRSS8, PSAP, PSD3, PSD4, PSEN2, PSMC1, PSTPIP1, PSTPIP2, PTAFR, PTBP2, PTCRA, PTDSS1, PTGDR, PTGER4, PTGFRN, PTGIR, PTGS1, PTK2, PTPN2, PTPN23, PTPN7, PTPRC, PTPRF, PTPRN, PTRH1, PUM3, PVALB, PVR, PXN, PXYLP1, PYCR3, PYGL, PYGM, QKI, QRICH2, QTMAN, R3HDM2, R3HDM4, RAB12, RAB13, RAB20, RAB24, RAB27A, RAB29, RAB37, RAB38, RAB3IP, RAB4B, RAB7B, RABAC1, RABGGTA, RAC2, RAD51B, RAD52, RALBP1, RALGAPA2, RALGDS, RAPSN, RARG, RASAL1, RASGEF1B, RASGRF1, RASGRF2, RASGRP1, RASSF4, RASSF8, RAVER2, RB1, RBBP9, RBFOX3, RBM41, RBM47, RBM6, RBMS1, RBP1, RCAN1, RCAN2, RCBTB1, RCOR3, RDH11, REC114, REC8, REL, RELA, RELL1, RELT, REM1, RENBP, RETREG1, RETREG3, RETSAT, REV1, RFX2, RFX5, RGCC, RGL1, RGL4, RGS10, RGS16, RGS18, RGS2, RGS6, RHBDD3, RHBDF2, RHEBL1, RHOB, RHOH, RHOU, RIC8B, RIDA, RIGI, RIMKLB, RIMOC1, RIMS4, RIPK1, RIPOR1, RMDN1, RND1, RNF103, RNF13, RNF141, RNF144A, RNF146, RNF152, RNF169, RNF170, RNF175, RNF207, RNF215, RNF24, ROM1, ROS1, RPL9, RPS27, RRAGB, RRAGC, RRAGD, RRBP1, RREB1, RRP12, RRP15, RRS1, RSAD1, RSPH4A, RTEL1, RTL6, RTN4RL2, RUFY3, RUNX2, RUSC2, RYBP, RYR1, S100A12, S100A4, S100B, S1PR2, SAMD1, SAMHD1, SAT1, SAXO4, SBNO2, SCAMP4, SCAPER, SCARF1, SCFD2, SCG3, SCG5, SCIMP, SCN1B, SCN8A, SCN9A, SCO2, SCPEP1, SDC2, SDCBP, SDCCAG8, SEC22C, SECTM1, SELPLG, SEMA3B, SEMA3C, SEMA4A, SEMA4B, SENP7, SEPHS2, SERINC5, SERPINA1, SERPINA9, SERPINB2, SERPINB4, SERPINB6, SERPIND1, SERPINE1, SETD5, SETDB1, SF3B1, SFR1, SFXN3, SGK3, SGMS2, SGPL1, SGPP1, SGPP2, SGSH, SGSM2, SH2B3, SH2D2A, SH2D3A, SH2D4A, SH3BGRL2, SH3BP1, SH3BP2, SH3PXD2B, SH3RF3, SHISAL1, SHKBP1, SHOC1, SHROOM3, SHROOM4, SHTN1, SIDT2, SIGLEC1, SIGLEC10, SIGLEC15, SIGLEC5, SIGLEC7, SIK3, SINHCAF, SIPA1, SIPA1L2, SIRPA, SIRT5, SLAMF1, SLC11A2, SLC15A2, SLC16A14, SLC16A5, SLC16A6, SLC17A9, SLC18B1, SLC1A2, SLC1A3, SLC1A5, SLC22A15, SLC24A3, SLC25A16, SLC25A27, SLC25A28, SLC25A29, SLC25A34, SLC25A36, SLC26A11, SLC26A2, SLC27A2, SLC27A4, SLC28A3, SLC29A3, SLC2A12, SLC2A14, SLC2A3, SLC2A6, SLC30A1, SLC31A2, SLC35A1, SLC35A5, SLC35B2, SLC35B3, SLC35D2, SLC35E3, SLC35G1, SLC36A1, SLC37A2, SLC37A4, SLC38A12, SLC38A6, SLC38A7, SLC38A9, SLC39A1, SLC39A11, SLC39A8, SLC41A1, SLC41A2, SLC43A3, SLC49A4, SLC4A11, SLC4A7, SLC51A, SLC5A3, SLC60A1, SLC68A1, SLC7A1, SLC7A2, SLC7A5, SLC8A3, SLC9A7, SLC9A8, SLCO2B1, SLCO3A1, SLITRK4, SLTM, SMAD3, SMAP2, SMARCA1, SMARCAL1, SMARCD3, SMCO2, SMIM30, SMO, SMOX, SMPD2, SMPDL3A, SMYD2, SMYD5, SNAPC5, SNX10, SNX15, SNX18, SNX27, SNX29, SOAT1, SORBS3, SPAG17, SPARC, SPART, SPATA31G1, SPATA32, SPATA6, SPATA9, SPATC1, SPATS2, SPECC1, SPG21, SPG7, SPHK1, SPINK1, SPINT1, SPP1, SPPL2A, SPRED3, SPRY2, SPSB1, SPSB2, SPSB3, SPTAN1, SPTBN5, SPX, SQSTM1, SREBF1, SREK1, SRI, SRPK1, SRPK2, SRPRB, SRRM2, SRSF12, SRSF5, SSPN, SSTR2, ST14, ST3GAL4, ST6GALNAC4, STAC, STAC3, STARD13, STARD4, STAT3, STC1, STEAP1, STEAP3, STING1, STK17A, STK25, STK3, STK36, STOM, STON1, STON1-GTF2A1L, STRADA, STRADB, STRIP2, STX16, STX2, STX3, STX7, STXBP2, STXBP5, SUCNR1, SULT1B1, SUPT5H, SUSD1, SUSD6, SVIL, SWT1, SYNGAP1, SYNGR2, SYNJ2, SYNPO2, TAB3, TACR2, TAMALIN, TANGO2, TARP, TATDN3, TBC1D14, TBC1D15, TBC1D16, TBC1D17, TBC1D2, TBC1D25, TBC1D30, TBC1D8B, TBC1D9, TBK1, TCAF2, TCEA2, TCEAL8, TCEAL9, TCF7L1, TCIRG1, TCN2, TDP2, TDRD6, TDRD7, TDRKH, TDRP, TECPR1, TECPR2, TEKTIP1, TESK1, TEX264, TFEC, TFPI2, TG, TGFA, TGFB1, TGFB2, TGFBR2, THAP8, THBD, THBS3, THBS4, THEMIS2, THRB, TIA1, TIFAB, TIMELESS, TIMM9, TIMP1, TIMP3, TINF2, TJAP1, TJP2, TKFC, TLCD1, TLDC2, TLR1, TLR4, TLR6, TM4SF1, TM9SF4, TMCC1, TMCC3, TMEFF1, TMEM106B, TMEM121B, TMEM132A, TMEM135, TMEM144, TMEM150A, TMEM150B, TMEM158, TMEM164, TMEM168, TMEM176A, TMEM176B, TMEM181, TMEM205, TMEM237, TMEM243, TMEM26, TMEM273, TMEM35B, TMEM40, TMEM54, TMEM62, TMEM63A, TMEM63B, TMEM71, TMEM9, TMEM94, TMOD2, TMUB2, TNF, TNFAIP2, TNFAIP3, TNFAIP6, TNFRSF12A, TNFRSF14, TNFRSF18, TNFRSF1B, TNFRSF21, TNFRSF6B, TNFRSF8, TNFSF12, TNFSF12-TNFSF13, TNFSF13, TNFSF14, TNFSF15, TNFSF8, TNIK, TNNC2, TNNI1, TNNT2, TNPO2, TP53I3, TP53INP2, TPD52, TPP1, TPP2, TPPP, TPST1, TRA2A, TRADD, TRAF5, TRAF6, TRAK1, TRAM2, TRAPPC10, TRAPPC3L, TREML1, TRIAP1, TRIB3, TRIM47, TRIM52, TRIM65, TRIOBP, TRMT6, TRMT61A, TRPM2, TRPM4, TRPM7, TSC1, TSC22D1, TSC22D2, TSC22D3, TSC22D4, TSFM, TSGA10, TSLP, TSNAX, TSPAN14, TSPAN3, TSPAN4, TSPYL5, TTBK2, TTC17, TTC21A, TTC27, TTC28, TTC31, TTC8, TTL, TTLL3, TUBA1A, TUBA4A, TUBA8, TUBB1, TUBE1, TXLNB, TXNDC16, UAP1, UAP1L1, UBA3, UCP2, UGCG, UGP2, ULK2, UNC119, UNC13D, UNC5CL, UNC93B1, UNK, UPK3B, URGCP, UROD, USP13, USP24, USP32, USP35, USP40, USP45, UST, UTP20, UVRAG, VAC14, VAMP2, VAMP4, VARS1, VAT1, VAV1, VAV2, VEPH1, VILL, VMA22, VMO1, VPS11, VPS13A, VPS16, VPS18, VPS26C, VPS35L, VPS36, VPS41, VPS52, VPS8, VPS9D1, VSIG2, VSTM4, VSX2, VTN, VWA1, VWA8, VWF, WASF1, WASHC3, WASHC4, WBP2, WDR13, WDR19, WDR3, WDR31, WDR45, WDR59, WDR70, WDR81, WDR91, WDTC1, WLS, WNT2B, WNT5B, WNT7B, WNT9A, WSB1, WTAP, WWC3, XIRP1, XK, XKR8, XPO1, YBX3, YEATS2, YES1, YPEL2, YTHDC2, ZBTB1, ZBTB10, ZBTB2, ZBTB32, ZBTB38, ZBTB47, ZC2HC1A, ZC3H12A, ZC3H4, ZCWPW1, ZDHHC17, ZDHHC19, ZDHHC9, ZFAND5, ZFHX2, ZFYVE26, ZFYVE9, ZG16B, ZGLP1, ZHX2, ZKSCAN1, ZMIZ2, ZMYM3, ZMYND8, ZNF133, ZNF160, ZNF217, ZNF276, ZNF292, ZNF337, ZNF33A, ZNF33B, ZNF384, ZNF385D, ZNF414, ZNF438, ZNF44, ZNF444, ZNF449, ZNF462, ZNF467, ZNF487, ZNF496, ZNF546, ZNF655, ZNF688, ZNF703, ZNF704, ZNF76, ZNF774, ZNRF1, ZNRF2, ZP3, ZSCAN21, ZSCAN25, ZSCAN30, ZSWIM8

Column: mmc4.xlsx-clusterMarkers-pos_MP_d20-R0_4-gene
Caption: defining subcluster MP1 are shown in Figure S3, and full information is provided in **Table S3**  Table S3. Genes Enriched in Different Macrophage Subclusters, Related to Figure 3
Genes (989): A2M, ABCF1, ABCG1, ABI3, ABL2, ABRACL, ACOT13, ACOT2, ACOT7, ACP2, ACP5, ACSL1, ACSL3, ACTB, ACTG1, ADAMTSL4, ADGRE5, AGPAT2, AIF1, AKIRIN2, AKR1A1, AKR1B1, ALAS1, ALDH1A1, ALDH2, ALDOA, ALOX5, ALOX5AP, ANAPC11, ANP32A, ANP32B, ANP32E, ANPEP, ANXA1, ANXA11, ANXA2, ANXA4, ANXA5, AP2S1, APIP, APOBEC3A, APOC1, APOC2, APOE, AQP3, AREG, ARHGAP45, ARHGDIB, ARID5B, ARL4A, ARL4C, ARL6IP1, ARPC2, ARPC3, ARPC5L, ARPP19, ARRDC3, ASAH1, ATF3, ATOX1, ATP13A3, ATP1A1, ATP1B3, ATP2B1, ATP5F1A, ATP5F1B, ATP5F1E, ATP5IF1, ATP5MC3, ATP5ME, ATP5PB, ATP5PF, ATP6AP1, ATP6V0B, ATP6V0D1, ATP6V0E1, ATP6V1F, ATRAID, AURKB, B2M, B3GNT5, B4GALT1, BACC1, BAG3, BANF1, BASP1, BBLN, BCAP31, BCL2A1, BHLHE40, BID, BIRC3, BIRC5, BLVRA, BLVRB, BNIP3L, BRD2, BRI3, BSG, BTG1, BTG2, BUB3, BUD31, BZW1, C12orf57, C12orf75, C1QA, C1QB, C1QC, C1orf162, C2, C5AR1, CACYBP, CALHM6, CALM1, CALM3, CALR, CAP1, CAPG, CARD16, CARHSP1, CAT, CBR1, CBX3, CCDC167, CCDC85B, CCL18, CCL2, CCL20, CCL23, CCL3, CCL3L3, CCL4, CCL4L2, CCNA2, CCNB2, CCND3, CCNI, CCNL1, CCT3, CCT7, CD14, CD151, CD300A, CD300E, CD37, CD44, CD48, CD52, CD55, CD59, CD63, CD68, CD69, CD74, CD81, CD83, CD9, CD93, CD99, CDC20, CDC37, CDC42, CDK1, CDK2AP2, CDK4, CDKN1A, CDKN3, CDT1, CEBPB, CEBPD, CENPF, CENPM, CENPW, CENPX, CEP55, CES1, CFD, CFL1, CFP, CHCHD10, CHCHD2, CHIT1, CHMP1B, CITED2, CKLF, CKS1B, CKS2, CLEC11A, CLEC7A, CLK1, CLN8, CLTA, CMC2, CMTM6, CNN2, COMMD4, COMT, CORO1A, COTL1, COX17, COX5B, COX6C, COX7A2, COX8A, COXFA4L3, CPM, CPVL, CREG1, CREM, CRIP1, CSF1R, CST3, CSTA, CSTB, CTNNB1, CTSA, CTSB, CTSC, CTSD, CTSH, CTSL, CTSS, CTSZ, CXCL2, CXCL3, CXCL5, CXCL8, CXCR4, CYB5A, CYB5R3, CYBB, CYBC1, CYC1, CYP27A1, CYRIA, CYTIP, DAB2, DAD1, DBI, DCK, DCTN3, DCXR, DDIT3, DDIT4, DDRGK1, DDX21, DDX39A, DDX3X, DDX5, DECR1, DEFB1, DEK, DMAC1, DNAJA1, DNAJA4, DNAJB1, DNAJB6, DNAJC9, DNASE2, DNMT1, DNPH1, DOK2, DPP7, DSTN, DTYMK, DUSP1, DUSP10, DUSP2, DUSP4, DUSP5, DUT, DYNLL1, EBP, ECH1, ECHS1, EEF1D, EGR1, EIF1, EIF4A2, EIF4A3, EIF4E, EIF4EBP1, EIF5A, ELL2, ELOB, EML4, EMP1, EMP3, ENSA, EPHX1, EREG, ERH, ERP29, ERRFI1, ETS2, EVL, EWSR1, EZR, FABP3, FABP4, FABP5, FAM89A, FBP1, FBXW5, FCER1G, FCGR1A, FCGR2A, FCGR2B, FCGR3A, FCGRT, FCN1, FDFT1, FDPS, FDX1, FGL2, FGR, FHL1, FKBP1A, FKBP5, FLNA, FN1, FNIP2, FOLR2, FOS, FOSB, FOSL2, FPR1, FPR2, FTH1, FTL, FYB1, G0S2, GAA, GABARAPL1, GADD45B, GALM, GAPDH, GCHFR, GDI2, GGCT, GGH, GK, GLIPR2, GLRX, GM2A, GMFG, GNA13, GNA15, GNB2, GNG5, GPNMB, GPR183, GPX3, GPX4, GRINA, GRN, GSDMD, GSN, GSTO1, GSTP1, GTF2A2, GTSE1, GUSB, GYPC, H1-10, H2AJ, H2AX, H2AZ1, H2AZ2, H3-3A, H3-3B, H4C3, HCK, HDDC2, HERPUD1, HES4, HEXA, HEXB, HIF1A, HINT1, HINT2, HIRIP3, HLA-C, HLA-DMA, HLA-DMB, HLA-DPA1, HLA-DPB1, HLA-DQA1, HLA-DQB1, HLA-DRA, HLA-DRB1, HLA-DRB5, HLA-E, HLA-F, HMG20B, HMGA1, HMGB1, HMGB2, HMGB3, HMGN1, HMGN2, HMGN3, HMOX1, HMOX2, HNMT, HNRNPA1, HNRNPA2B1, HNRNPA3, HNRNPC, HNRNPD, HNRNPF, HNRNPH1, HNRNPR, HP1BP3, HSD3B7, HSP90AA1, HSP90AB1, HSPA1A, HSPA1B, HSPA6, HSPA8, HSPB1, HSPD1, HSPE1, HSPH1, ICAM1, ID2, IDH2, IER2, IER3, IER5, IFI16, IFI27, IFI6, IFITM1, IFITM2, IFITM3, IFNGR1, IFNGR2, IGSF6, IK, IL1B, IL1R2, IL1RN, IL2RG, IL3RA, IL7R, ILF2, IMPDH2, INHBA, INSIG1, IRF1, IRF7, ISCU, ISG15, ISG20, ITGAX, ITGB2, ITM2B, JAML, JARID2, JCHAIN, JPT1, JUN, JUNB, JUND, KAT8, KCNMA1, KCTD12, KHDRBS1, KIF22, KLF4, KLF6, KPNA2, KPNB1, LAMP1, LAMP2, LAMTOR1, LAT2, LBR, LDHA, LDHB, LEPROT, LGALS1, LGALS3, LGALS3BP, LGALS9, LGMN, LILRA5, LILRB2, LILRB3, LILRB4, LIPA, LITAF, LMAN2, LMNA, LMNB1, LMO4, LPL, LPXN, LRPAP1, LRRFIP1, LSM2, LSM4, LSM5, LSP1, LST1, LTA4H, LY6E, LY86, LY96, LYN, LYZ, MACROH2A1, MAD2L1, MAD2L2, MAFB, MAFF, MAP1LC3B, MAP2K1, MAP3K8, MARCKS, MARCO, MATK, MCEMP1, MCL1, MCM5, MCM7, MCOLN1, MCRIP2, MDH1, MGLL, MGST1, MGST3, MICOS10, MIF, MKI67, MMP19, MMP9, MNDA, MPC2, MRC1, MRPL16, MRPL18, MRPL51, MRPL57, MS4A4A, MS4A6A, MS4A7, MSR1, MT1E, MT1F, MT1X, MT2A, MTHFD2, MTPN, MXD1, MYDGF, MYL12A, MYL6, MZT1, MZT2A, MZT2B, NAA38, NACA, NAGK, NAMPT, NAP1L1, NASP, NBDY, NCEH1, NCF4, NDUFB2, NDUFB4, NDUFB7, NDUFC2, NDUFS3, NDUFS5, NDUFS6, NEK6, NENF, NFKBIZ, NINJ1, NLRP3, NMB, NONO, NOP10, NOP56, NPC2, NPL, NPM1, NR1H3, NR4A1, NR4A2, NUCB1, NUCKS1, NUCLEOLIN, NUDC, NUDT1, NUDT21, NUPR1, NUSAP1, OASL, OLR1, OTOA, OTUD1, P4HB, PA2G4, PABPC1, PAG1, PAK1, PARK7, PARP1, PAXX, PCBP2, PCLAF, PCNA, PCOLCE2, PDAP1, PDIA6, PDK4, PDLIM1, PDXK, PEBP1, PECAM1, PELI1, PEPD, PET100, PFDN5, PFKFB3, PFN1, PGAM1, PGD, PGP, PHACTR1, PHB1, PHF19, PHLDA1, PHLDA3, PILRA, PIM1, PIN1, PKM, PLA2G7, PLAAT3, PLAAT4, PLAC8, PLAU, PLAUR, PLBD1, PLD3, PLIN2, PLK1, PLP2, PLSCR1, PLTP, PMAIP1, PMF1, PMVK, PNPLA6, PNRC1, POLR2K, POLR2L, POR, PPA1, PPARG, PPDPF, PPIA, PPIC, PPIF, PPM1G, PPP1CA, PPP1CB, PPP1CC, PPP1R15A, PRC1, PRDM1, PRDX1, PRDX2, PRELID1, PROCR, PRSS21, PSAP, PSMA4, PSMA7, PSMB10, PSMB2, PSMB5, PSMB8, PSMB9, PSMC3, PSMC4, PSME1, PSME2, PTGER4, PTMA, PTMS, PTPMT1, PTPN6, PTPRC, PTPRE, PTTG1, PYCARD, RAB11B, RAB13, RAB31, RAC2, RAD21, RALY, RAN, RANBP1, RAP1B, RAP2B, RBBP4, RBBP7, RBM39, RBM8A, RBMX, RBP4, REEP5, RETN, RGCC, RGS1, RGS10, RGS2, RHBDD2, RHEB, RHOB, RHOG, RHOH, RILPL2, RIPK2, RMDN3, RNASE1, RNASE6, RNASEH2C, RNASET2, RND3, RNF130, RNF144B, RNF149, RNF167, RNH1, RNPS1, ROGDI, ROMO1, RPA2, RPA3, RPL10, RPL21, RPL26, RPL28, RPL32, RPL34, RPL35A, RPL37, RPL39, RPL4, RPLP0, RPN2, RPS13, RPS15A, RPS16, RPS19, RPS21, RPS24, RPS27, RPS27A, RPS27L, RPS3, RPS3A, RPS4Y1, RPS5, RPS9, RPSA, RRM2, RSRC2, RTN3, RTN4, RUNX3, S100A10, S100A11, S100A13, S100A4, S100A6, S100A8, S100A9, S1PR4, SAMSN1, SAT1, SCCPDH, SCGB3A1, SCPEP1, SDC2, SDHC, SDS, SEC14L1, SEC61G, SELENOK, SELENON, SELENOP, SERBP1, SERINC2, SERP1, SERPINA1, SERPINB1, SERPINB9, SERPING1, SERPINH1, SERTAD1, SET, SF3B2, SFPQ, SGK1, SH3BGRL3, SIVA1, SLC11A1, SLC16A3, SLC25A39, SLC25A5, SLC27A3, SLC2A3, SLC38A6, SLC39A3, SLC3A2, SLC7A7, SLTM, SMAP2, SMC1A, SMC2, SMC4, SMCO4, SNN, SNRNP25, SNRNP70, SNRPB, SNRPD1, SNRPD2, SNRPD3, SNRPF, SNRPG, SNW1, SNX10, SNX2, SOCS3, SOD2, SPATS2L, SPI1, SPN, SPP1, SPRY1, SQOR, SRGN, SRI, SRSF10, SRSF2, SRSF3, SRSF5, SRSF7, SRSF9, SSNA1, SSRP1, STARD7, STMN1, STOM, STXBP2, SUB1, SUMO2, SUN2, SYAP1, TACC3, TAGAP, TAGLN2, TALDO1, TAP1, TBCA, TBXAS1, TCF7L2, TECR, TERF2IP, TFPT, TFRC, TGFBI, THBD, THBS1, THRAP3, TIMM10, TIMM13, TIMM8B, TIMP1, TK1, TKT, TLE5, TMBIM4, TMED9, TMEM106C, TMEM107, TMEM109, TMEM147, TMEM14B, TMEM14C, TMEM160, TMEM176A, TMEM176B, TMEM59, TMPO, TMSB4X, TNFAIP3, TNFRSF1A, TNFRSF1B, TNFSF13B, TOMM40, TOP1, TOP2A, TPI1, TPR, TPT1, TPX2, TRA2B, TREM1, TREM2, TRMT112, TROAP, TRPV2, TSC22D1, TSC22D3, TSLIG1, TSPAN3, TSPAN4, TSPO, TSTD1, TTC1, TUBA1A, TUBA1B, TUBA1C, TUBB, TUBB4B, TXN, TXNIP, TYMS, UBA52, UBB, UBC, UBE2C, UBE2D1, UBE2D2, UBE2D3, UBE2I, UBE2L6, UBE2S, UCP2, UPP1, UQCR10, UQCRH, USF2, VAMP5, VAMP8, VAPA, VASP, VAT1, VCAN, VDAC3, VEGFA, VIM, VMP1, VPS29, VSIG4, VSIR, WARS1, WTAP, XRCC5, XRCC6, YBX1, YBX3, YPEL5, YWHAH, YWHAQ, YWHAZ, ZC3HAV1, ZDHHC12, ZEB2, ZFAND2A, ZFAND5, ZFP36, ZFP36L1, ZFP36L2, ZNF331, ZWINT
